Paper: PMC4610169
Source: Rummagene, which extracts columns of genes from supplementary tables. Genes are given as human symbols even where the study used another organism, and not in the table's order.

Column: AN20758251-26-089.nxml--Gene
Caption: **Table 3**  Polymorphic variants associated with the “CVC syntropy” groupAPOA2ITGA4KLF7TAS2R38RAD54BMTAPCETPLDLRSEZ6L
Genes (9): APOA2, CETP, ITGA4, KLF7, LDLR, MTAP, RAD54B, SEZ6L, TAS2R38
